Paper: PMC7603539
Gene lists read by software from the paper's tables and supplementary files (Rummagene). Names were converted to human gene symbols, whatever the organism studied; row order is not kept.

Column: BMRI2020-2712310.nxml--Gene_symbol
Caption: novel sight about HNC. The sections below describe the dysregulated circRNAs implicated in HNC (**Table 1**)  Dysregulated circRNAs in HNCLATS2GNASAPC2UHRF1NUMBFNDC3BFOXM1LMO4RAPGEF5RASSF2TGFBR3CDR1asPDGFRBRHCG
Genes (13): GNAS, TGFBR3, PDGFRB, NUMB, FOXM1, FNDC3B, LMO4, UHRF1, RAPGEF5, APC2, LATS2, RHCG, RASSF2
